Paper: PMC6346116
Source: Rummagene, which extracts columns of genes from supplementary tables. Genes are given as human symbols even where the study used another organism, and not in the table's order.

Column: 41598_2018_37252_MOESM1_ESM.docx-0-Symbol
Caption: hematopoietic markers: CD14, CD11b, HLA-DR, CD34, CD45, and CD19 (Fig. 2 and Supplementary Fig. **S1**)  Supplementary Information
Genes (47): ACTA2 ALCAM ANPEP ANXA5 BMP4 BMP6 CASP3 CD44 COL1A1 CSF3 CTNNB1 ENG ERBB2 GDF15 GDF5 HDAC1 HGF ICAM1 IGF1 IL1B ITGA6 ITGAV JAG1 KAT2B KDR LIF MCAM MMP2 NES NOTCH1 PDGFRB PIGS PPARG PTK2 RHOA RUNX2 SLC17A5 SMAD4 SMURF1 SOX2 SOX9 TERT TGFB1 TGFB3 THY1 VIM WNT3A
